Paper: PMC13588208
Source: Rummagene, which extracts columns of genes from supplementary tables. Genes are given as human symbols even where the study used another organism, and not in the table's order.

Column: v1.xml-Table_1-Unnamed_0
Genes (26): FLNC, TTN, LMNA, TNNI3, NRAP, TNNT2, TMEM43, MYH7, TNNI3K, TBX20, DSP, MYLK3, PRDM16, JPH2, BAG3, DES, NEXN, RBM20, TNNC1, PLEKHM2, TPM1, PLN, ACTC1, SCN5A, PPA2, VCL

Column: v1.xml-Table_2-Unnamed_0
Genes (16): RBM20, DES, TNNT2, DSP, NRAP, SCN5A, TNNC1, PRDM16, MYH7, FLNC, LMNA, TMEM43, TTN, TBX20, BAG3, PPA2
